Gene lists read by software from the paper's tables and supplementary files (Rummagene). Names were converted to human gene symbols, whatever the organism studied; row order is not kept.

Genes (61): ROS1 RPP38 OSGIN1 WDR31 ZFR ZPBP UBASH3B RASSF7 QRICH2 ANKRD30A ADA2 SIGLEC6 RBM6 R3HCC1 MASP1 ACOT11 ADPRH KIAA1217 GUK1 AADAC ANKRD13D UNC50 NHERF4 KRT40 PRUNE2 OR5AK2 PIF1 PARVB KLF13 CGAS NLRX1 ECT2L SIGLEC12 BRWD1 CYP11B1 GNAI1 PTPRN2 FBN1 L1TD1 AK1 KCNC4 B4GALNT3 MCCD1 CCDC185 TTC23 OR52E4 HDGFL1 FIBCD1 NWD1 ATP1A3 RNF20 PRKCA RINT1 HLA-DOB RFWD3 TMEM202 ATP1A1 DCLK1 TMPRSS13 NAV2 PON3
Column: main.nxml--Gene_symbol
Caption: were obtained and listed as candidate SNPs, which were then mapped to 67 genes (**Table 2**)  List of 67 candidate genes and the corresponding 76 SNPs identified from the WES data of 28 patients with CaOx stoneOR52E4OR5AK2MCCD1BAT1C6orf91AADACKCNC4ZPBPZFRRADLLRFWD3L1TD1KIAA1217NLRX1PDZD3PIF1BRWD1SIGLEC12PTPRN2C6orf150MGC24039WDR31ACOT11C1orf65RPP38B4GALNT3KRT40NAV2PRUNE2R3HCC1FBN1PON3PARVBNWD1CYP11B1TTC23TMPRSS13TMEM202ADPRHGNAI1PRKCAROS1RASSF7DCLK1RBM6KLF13CECR1RNF20SLC22A23QRICH2ANKRD30AHDGFL1MASP1ATP1A3SIGLEC6ANKRD13DAK1HLA-DOBSEMA4GFIBCD1UBASH3BGUK1ATP1A1UNC50RINT1PSMALOSGIN1

Genes (404): NUAK2 CDH2 CYS1 TFF3 PPARGC1A SLC14A2 MAL RAB19 OSBPL3 USP2 SLC6A12 PGPEP1 CD82 RGL3 GRB7 SOX6 SLC2A11 AKR1B1 KLRG2 PDZK1 KLHDC9 TRPV6 HOXA7 ATP6V0A4 SPINK5 FYB2 HSD11B2 DNAI4 PTTG1IP CYP26B1 BFSP1 BCL6 UGT8 SLCO4C1 SLPI KCNS3 CASR GRAMD2B PLLP HS3ST3B1 ABCA4 SLC25A15 SPINK13 ERVMER34-1 AFAP1L2 UGT2B7 MUC15 SPP1 KIF3A SLC16A5 TMEM139 KCNMB4 PLAAT3 CA8 COBLL1 ADRA1B GAL3ST1 SLC38A11 HOXB5 KCTD14 ENPP4 LPIN2 MELTF ITGB3 PACSIN2 COL4A3 GPC5 BDH2 CCDC198 ABTB2 EXTL1 ACBD5 CCNI2 HOGA1 MS4A2 BMPR1B ITGA10 TLN2 PRSS35 TSPAN12 C12orf75 ACTR3C PKD2 RAPGEF3 AIF1L NTN4 KCNJ16 AMDHD1 CYSLTR2 FBXL16 PTGES NPR1 S100A13 VDR KCNJ13 GCNT3 SPX RASL11B PECR DNAJC6 BSND CYFIP2 SLC5A3 RSPH1 ALX1 HOXB4 SEMA3B CFAP221 RANBP3L NIPAL3 SNAP91 PLOD2 PLPPR4 HOXB9 SHISA3 RIPOR3 GCNA KMO NPNT TSC22D4 GLB1L TGM2 SLC48A1 NAPSA CLDN10 RETREG1 HOXD3 ATP1A4 CLCN7 UGT3A1 UNC93A RAB11FIP5 UQCRB GABRA2 B4GALNT2 PFKFB3 ARHGAP24 RNF24 CPAMD8 CNNM1 BHMT2 CFAP43 IRX5 INPP5J LYRM9 UNC5CL SEC14L6 SSTR2 TMEM61 TMEM213 VEPH1 COL4A4 TCIM ST8SIA6 DYNC2I1 PISD SLCO4A1 FRMD3 GLIS3 SERPINA6 ACAA2 NELL2 APP AQP2 SMTNL2 AGFG2 C1orf115 SPTBN2 MIA2 PALM3 LRRC19 CACNA1E RTN3 TMEM169 FSTL4 ENO3 MUC20 SORT1 PLEKHB1 TNFRSF11B ABCA3 ZDHHC9 MRPS6 EVC RRM2B SCNN1A C11orf52 HOXB6 DRC10 WWC1 AQP6 ATP6V1A EDDM3A HPCAL1 PTGS1 PLXNA4 HOXA9 UXS1 BLOC1S5 STK33 HSD11B1L NAPEPLD LRP3 CLDN3 HOXB3 TPD52L1 CHST1 DDIT4L QPRT GRB14 P3H2 ANXA3 PIGS MTMR10 HPN PAX8 ERC2 VMO1 AK7 SLC27A6 IQUB GNA14 CHL1 GREB1L CAPN6 DPP4 SLC2A13 DSCAML1 RNF182 CCDC181 RBKS LIX1 TFAP2B SLC6A13 APLN DMRT2 HKDC1 DNM3 LOXL4 LYPD1 TNS3 MUC1 BCAM PHF6 HSPG2 RHOF SOSTDC1 HOXA6 SCN2A MNS1 TLCD5 VAV3 ARMC7 HGD PROM1 SCN3A GBA3 ANKRD2 SCIN GABRG3 BBS12 SIAE HS6ST1 HNF1B IFITM10 C2orf72 TM7SF3 ALPK2 TFPI2 PRRG4 NEK10 SMIM24 FOXC2 SH3GL3 TMEM177 FXYD4 PGGHG PGAP6 CLIP2 SERPINA5 ALDH8A1 ITIH2 LGI2 DCDC2 CDKL2 ATP2B2 SLC16A12 HOXA5 SLC4A11 SYNE2 ATP1B1 BICC1 SLC34A2 LOXL2 PRRG1 CAMK1G TMEM125 LRRC61 EFHD1 DOK5 PNKD VPS37D ARL6 LURAP1 KCNK5 LCN12 SYNE4 PAX2 LGR6 MYRFL MMD EPCIP FXYD2 AFMID CCDC25 CAMK2N1 DAPK2 STXBP6 IRX1 HOXB7 ZMYND12 PXYLP1 ATP1A1 PLA1A PDE8B RASAL1 CDADC1 LRFN4 HOXB2 SCARA3 PEG10 FRAS1 GPRC5B QRFPR IRX6 GLCE POU3F1 OGDHL SCGB2A1 EPOR PPP1R3F SLC17A5 SYBU FIGNL2 FBXL2 PKHD1 HSPA2 FCGBP SFTA2 ACADL ENPP5 SPA17 TNFSF13 GLS CLTRN SIM2 SHROOM3 SULT1C2 CLU EMX2 CLDN8 TSPAN1 RSPO3 SPOCK1 SPR SSC4D SHISA2 AMFR FOLR1 CCDC148 N4BP2L2 RAB17 BCAR3 MYRF TPM1 ASAH1 IRX2 ACSL4 CRYAB TWIST1 GALM MST1 SHMT1 CLCNKA PDE4DIP TMEM178A FAM20A NEURL3 ERMP1 APCS LRFN5 EXPH5 OPHN1 CDK18 SLC7A10 PANK2 TCHH HSD11B1 CDH16 PRR5L HES7 UCP2 L1CAM BMP5
Column: mmc1.xls-GEO_salmon-Q46FH2
Caption: Supplemental Table 1A list of 434 genes in the salmon module identified with WGCNA

Paper: PMC10009205
